Paper: PMC11338950
Gene lists read by software from the paper's tables and supplementary files (Rummagene). Names were converted to human gene symbols, whatever the organism studied; row order is not kept.

Column: mmc8.xlsx-Table_S8-Supplemental_Table_S8_Kinases_with_enriched_substrate_phosphorylation_sites_differentially_regulated_during_sperm_maturation_based_on_iGPS_annotation
Genes (29): CDK14 SNRK MAPK3 GSK3B RPS6KB2 GSK3A PIM1 ATM BRSK2 MAPK15 DCLK2 TSSK6 MAPK8 TSSK2 BRSK1 CAMKV STK33 NIM1K TSSK1B TSSK3 CDK6 CDK10 DCLK3 CDK15 TSSK4 CHEK1 MAPK10 CDK17 SIK3
